Paper: PMC11787193 (part 3 of 11)
Gene lists read by software from the paper's tables and supplementary files (Rummagene). Names were converted to human gene symbols, whatever the organism studied; row order is not kept.

Column: 441_2024_3933_MOESM1_ESM.xlsx-LVSC_RPSA_C1-Genes
Genes (2048): AAK1, ABHD17A, ACADM, ACAP2, ACAT1, ACAT2, ACBD3, ACBD6, ACIN1, ACKR3, ACLY, ACOT13, ACOX1, ACP4, ACSL4, ACTA2, ACTB, ACTG1, ACTG2, ACTN1, ACTN4, ACTR10, ACTR2, ACTR3, ACYP1, ADAM19, ADAM9, ADH5, ADI1, ADM, ADRM1, AEBP1, AEBP2, AFAP1, AFF4, AGTR1, AHR, AHSA1, AIMP1, AKAP9, AKR1A1, ALDOA, ALKAL1, ALYREF, AMOTL2, ANAPC13, ANAPC15, ANKFY1, ANKHD1, ANKRD1, ANKRD12, ANKRD13A, ANKRD39, ANO6, ANTKMT, ANTXR1, ANXA1, ANXA2, ANXA5, ANXA6, ANXA7, AOPEP, AP1S1, AP1S2, AP2B1, AP2M1, AP2S1, AP3S1, APBB3, APC, APH1A, APIP, APLP2, APOOL, APP, APPL1, APRT, ARCN1, ARF1, ARF4, ARF5, ARF6, ARFGAP3, ARFIP1, ARGLU1, ARHGAP1, ARHGAP28, ARHGAP29, ARHGAP5, ARHGDIA, ARHGEF2, ARID1B, ARID4A, ARID4B, ARID5B, ARL1, ARL3, ARL6IP4, ARL6IP5, ARL8B, ARMC1, ARMC10, ARNT, ARPC1B, ARPC2, ARPC3, ARPC4, ARPC5, ARPC5L, ASCC3, ASH1L, ASNS, ASPDH, ASPH, ASPN, ASRGL1, ATF3, ATF4, ATG3, ATL3, ATP1B1, ATP2B4, ATP5F1A, ATP5F1C, ATP5F1D, ATP5IF1, ATP5MC1, ATP5MC2, ATP5MC3, ATP5ME, ATP5MG, ATP5MK, ATP5PB, ATP5PF, ATP5PO, ATP6AP2, ATP6V0B, ATP6V1E1, ATP6V1F, ATP6V1G1, ATRX, ATXN10, ATXN2, AUP1, AURKAIP1, AXL, B2M, B9D1, BACH1, BAD, BAG1, BAZ1A, BBX, BCAP29, BCAS4, BCAT2, BCCIP, BCKDK, BCL10, BCL7C, BCLAF1, BECN1, BET1, BGN, BHLHE40, BICC1, BIRC2, BLTP3B, BLVRB, BNIP3, BNIP3L, BOD1L1, BOK, BPNT2, BPTF, BRD2, BRD4, BRD7, BRD9, BRI3, BRWD1, BST2, BTF3, BTF3L4, BTG3, BUD23, BUD31, BZW1, BZW2, C11orf58, C12orf57, C15orf40, C18orf21, C19orf53, C1QBP, C1QTNF1, C1orf122, C1orf198, C1orf21, C1orf53, C21orf91, C5orf24, C6orf62, C9orf78, CACYBP, CALCOCO2, CALD1, CALM1, CALM3, CALR, CALU, CAMK2D, CAMSAP2, CAMTA2, CANX, CAP1, CAPG, CAPN2, CAPNS1, CAPRIN1, CAPZA1, CAPZA2, CAPZB, CARHSP1, CARS1, CASP3, CASP6, CAST, CAV2, CAVIN1, CAVIN3, CBX3, CBX5, CCAR1, CCDC124, CCDC142, CCDC25, CCDC34, CCDC50, CCDC59, CCDC6, CCDC80, CCDC88A, CCDC9, CCDC90B, CCL2, CCM2, CCN1, CCN2, CCN3, CCNB1IP1, CCND1, CCND2, CCND3, CCNG1, CCNI, CCNL1, CCNL2, CCNY, CCPG1, CCSER2, CCT3, CCT4, CCT5, CCT6A, CCT7, CCT8, CD151, CD164, CD2AP, CD44, CD47, CD63, CD79A, CD81, CD9, CDC34, CDC37, CDC42, CDC42BPA, CDC42EP3, CDC42EP5, CDC50A, CDC5L, CDH11, CDH2, CDK2AP1, CDKN1A, CDV3, CEBPB, CEP170, CERCAM, CERS2, CETN3, CFAP298-TCP10L, CFAP36, CFAP69, CFDP1, CFL1, CFL2, CGGBP1, CHCHD1, CHCHD5, CHD1, CHD3, CHD9, CHIC2, CHID1, CHLSN, CHMP2A, CHMP4B, CHRAC1, CHRDL1, CHSY1, CIAO2B, CIB1, CIRSR, CISD2, CISD3, CITED2, CLDN1, CLDND1, CLEC11A, CLEC14A, CLIC4, CLINT1, CLIP1, CLTA, CLTB, CLTC, CLU, CMAS, CMC1, CMPK1, CNBP, CNEP1R1, CNIH1, CNIH4, CNN1, CNN2, CNN3, CNOT7, COL12A1, COL14A1, COL15A1, COL1A1, COL1A2, COL3A1, COL4A2, COL5A1, COL5A2, COL6A1, COL8A1, COMMD2, COMT, COPA, COPB1, COPB2, COPG1, COPS2, COPS3, COPS4, COPS5, COPS6, COPZ2, CORO1B, COX20, COX4I1, COX4I2, COX5A, COX5B, COX6A1, COX7A1, COX7A2, COX7A2L, COX7B, COX7C, COX8A, COXFA4, CPNE1, CPNE3, CREB3, CREB3L1, CREB3L2, CRIM1, CRK, CRLF1, CRTAP, CRYAB, CS, CSDE1, CSNK1A1, CSNK1D, CSNK1G2, CSNK2A2, CSRP1, CSRP2, CST3, CSTB, CTBP1, CTDNEP1, CTDSP2, CTNNA1, CTNNB1, CTSA, CTSB, CTSC, CTSD, CTSF, CTSH, CTSV, CTTN, CUEDC2, CUL1, CUL3, CUTA, CUX1, CWC15, CXCL2, CXXC5, CYB5A, CYBA, CYBRD1, CYC1, CYCS, CYP1B1, CYP20A1, CYP51A1, CYTH2, CZIB, DAB2, DAG1, DARS1, DAZAP1, DBI, DBN1, DBNDD2, DCAF7, DCBLD2, DCN, DCTN2, DCTN3, DCXR, DDAH1, DDAH2, DDIT4, DDOST, DDRGK1, DDX17, DDX21, DDX24, DDX3X, DDX46, DDX5, DDX6, DEAF1, DEGS1, DEK, DENND2B, DENND2C, DENR, DERL1, DERL2, DES, DHDH, DHX29, DHX36, DHX9, DIABLO, DIAPH2, DICER1, DKK3, DLD, DLGAP4, DNAJA1, DNAJA2, DNAJB4, DNAJB6, DNAJC1, DNAJC10, DNAJC5, DNAJC7, DNAJC8, DNASE1L1, DPCD, DPM1, DPY30, DPYSL2, DPYSL3, DRAP1, DST, DSTN, DTD1, DUSP1, DUT, DYNC1I2, DYNC1LI1, DYNC1LI2, DYNLL1, DYNLT1, DYNLT3, EAPP, ECHS1, ECM1, ECM2, EEA1, EEF1A1, EEF1B2, EEF1D, EEF1G, EEF2, EFEMP2, EFR3A, EGR1, EHBP1L1, EIF1, EIF1AX, EIF1B, EIF2A, EIF2AK2, EIF2AK4, EIF2S2, EIF3A, EIF3D, EIF3E, EIF3F, EIF3G, EIF3H, EIF3I, EIF3J, EIF3L, EIF3M, EIF4A1, EIF4A2, EIF4A3, EIF4B, EIF4E, EIF4E2, EIF4EBP1, EIF4G2, EIF4G3, EIF4H, EIF5B, ELAVL1, ELF2, ELK3, ELOB, ELOC, ELOVL6, EMC2, EMC3, EMC7, EMG1, EMILIN1, EML4, EMP1, EMP3, ENAH, ENDOV, ENHO, ENO1, ENY2, EPAS1, EPB41L2, EPN1, EPRS1, EPS15, ERBB3, ERBIN, ERG28, ERGIC2, ERGIC3, ERH, ERLEC1, ERO1A, ERP29, ERP44, ESD, ESM1, ESYT2, ETF1, ETFA, ETV1, EVA1B, EVI5, EXOC1, EXOC5, EZR, F3, FAABTP, FABP3, FADS2, FADS3, FAM111A, FAM114A1, FAM114A2, FAM13C, FAM162A, FAM177A1, FAM204A, FAM32A, FAM3A, FAM3C, FAM76A, FAM89B, FAP, FARP1, FASN, FBL, FBLIM1, FBN1, FBXO22, FBXO30, FBXO32, FBXO39, FBXO9, FBXW11, FCGRT, FDFT1, FDPS, FDX1, FER, FERMT2, FGF2, FH, FHL1, FHL2, FHL3, FIBP, FILIP1L, FKBP10, FKBP14, FKBP2, FKBP3, FKBP7, FKBP8, FKBP9, FLAD1, FLII, FLNA, FLNB, FLOT1, FMOD, FN1, FNDC3A, FNDC3B, FOLR2, FOS, FOXP1, FOXS1, FSTL1, FSTL3, FTL, FUBP1, FUNDC1, FUNDC2, FXR1, FYN, G3BP1, G3BP2, G6PD, GADD45A, GADD45B, GADD45G, GALK1, GALK2, GALNT1, GAMT, GARIN5A, GARS1, GATD1, GBE1, GDI2, GET3, GFUS, GGCX, GGH, GGNBP2, GHITM, GINM1, GJA1, GLG1, GLIPR2, GLMP, GLRX3, GLS, GLT8D1, GLUD1, GMPS, GNAI1, GNAI2, GNAI3, GNB1, GNB2, GNG10, GNPDA2, GOLGA7, GOLGB1, GOLIM4, GOLM2, GOLT1B, GORASP2, GPAA1, GPBP1, GPI, GPS2, GPX1, GPX4, GPX8, GRB2, GRN, GRSF1, GSK3B, GSN, GSPT1, GSTM3, GSTO1, GTF2B, GTF2E2, GTF2H5, H2AJ, H2AZ1, H3-3A, HACD1, HACD2, HACD4, HADHA, HADHB, HBP1, HBQ1, HBS1L, HDAC2, HDAC7, HDGF, HDGFL3, HEBP1, HECTD1, HERC5, HERC6, HERPUD1, HERPUD2, HES1, HEY2, HIF1A, HIGD1A, HIGD2A, HINT1, HK1, HM13, HMG20B, HMGB2, HMGCR, HMGCS1, HMGN3, HNRNPA1, HNRNPA2B1, HNRNPD, HNRNPDL, HNRNPH1, HNRNPH3, HNRNPK, HNRNPLL, HNRNPM, HNRNPR, HNRNPU, HOOK3, HP1BP3, HPS5, HRAS, HSBP1, HSD11B1L, HSD17B10, HSD3B7, HSDL2, HSP90AB1, HSP90B1, HSPA4, HSPA5, HSPA8, HSPB1, HSPB6, HSPD1, HSPE1, HSPG2, HTRA1, HYI, HYPK, IAH1, IARS1, ICAM1, ID1, ID2, ID3, IDH1, IDH2, IDI1, IER3, IFI30, IFI44L, IFIT1, IFIT5, IFITM3, IFNGR2, IFT20, IGF2BP2, IGFBP2, IGFBP4, IGFBP7, IK, IKBIP, IL11, IL6ST, ILF2, ILK, INHBA, INSIG1, IPO4, IPO5, IPO7, IQGAP1, IRF3, IRF7, ISCU, ISG15, ISLR, ISM1, ITGA2B, ITGA5, ITGA8, ITGAV, ITGB1, ITM2B, ITM2C, ITSN1, IVNS1ABP, JAG1, JAK1, JDP2, JMJD1C, JMJD8, JPT1, KANK2, KARS1, KCMF1, KCNAB3, KCTD10, KDELR2, KDELR3, KDM1A, KGD4, KIF1B, KIF1C, KIF2A, KIF5B, KIFAP3, KIN, KLF3, KLF4, KLF6, KLF7, KLHDC2, KMT2E, KPNA4, KPNB1, KRAS, KRCC1, KRTCAP2, KTN1, LAMA4, LAMB1, LAMC1, LAMP1, LAMP2, LAMTOR1, LAMTOR2, LAMTOR3, LAMTOR5, LAP3, LAPTM4A, LARP1, LARS1, LASP1, LATS2, LDLR, LENG8, LEPROT, LEPROTL1, LGALS1, LGALS3, LGALS3BP, LGMN, LHFPL6, LIMA1, LIMCH1, LIMS2, LIN7C, LITAF, LLPH, LMAN1, LMAN2, LMNA, LMOD1, LOX, LOXL1, LOXL2, LRP10, LRPAP1, LRRFIP1, LSAMP, LSM14A, LSM7, LSM8, LTBP1, LTBP2, LUC7L3, LUM, LUZP1, LXN, LY96, M6PR, MACF1, MACROH2A1, MAGED1, MAGOH, MAGOHB, MAGT1, MANF, MAP1A, MAP1B, MAP1LC3A, MAP1LC3B, MAP2K2, MAP2K3, MAP3K8, MAP4, MAP4K4, MAP4K5, MAP7D1, MAPK1, MAPK12, MAPK1IP1L, MAPK6, MAPKAPK2, MAPRE1, MARCKS, MAT2A, MAT2B, MAX, MBD2, MBNL1, MCCC1, MCRIP1, MCUB, MDH1, MDH2, MDM2, MEA1, MED13L, MED31, MED4, MED8, MEF2A, MESD, MESP2, METAP2, METTL9, MEX3D, MFAP1, MFAP4, MFAP5, MFF, MFGE8, MFRP, MGAT4A, MGMT, MGP, MGST1, MGST3, MICOS13, MICU2, MIEN1, MIER1, MIF, MIMS2, MISP3, MKKS, MLF2, MMAB, MMADHC, MMD, MMP14, MMP2, MMP23B, MOB4, MOCS2, MORF4L1, MORF4L2, MORN2, MPC2, MPHOSPH8, MRC2, MRPL11, MRPL13, MRPL17, MRPL18, MRPL2, MRPL20, MRPL22, MRPL24, MRPL27, MRPL3, MRPL33, MRPL36, MRPL37, MRPL38, MRPL40, MRPL43, MRPL51, MRPL52, MRPL55, MRPL57, MRPS10, MRPS12, MRPS15, MRPS18A, MRPS18B, MRPS18C, MRPS21, MRPS24, MRPS26, MRPS7, MSL3, MSMO1, MSN, MSRB1, MSRB3, MT-ATP6, MT-CO1, MT-CO2, MT-CO3, MT-CYB, MT-ND1, MT-ND2, MT-ND3, MT-ND4, MT-ND5, MT-ND6, MTCH1, MTDH, MTERF3, MTURN, MVB12A, MVD, MVP, MX1, MX2, MXD4, MXRA8, MYBPH, MYCBP2, MYDGF, MYH11, MYL12A, MYL6, MYL9, MYLK, MYO1C, MYO1D, MYO1E, MYO5A, MYOF, NAA20, NABP2, NAGK, NAMPT, NANS, NAP1L1, NAP1L4, NARS1, NAXE, NCK1, NCKAP1, NCOR2, NDFIP1, NDUFA1, NDUFA10, NDUFA11, NDUFA13, NDUFA2, NDUFA5, NDUFA8, NDUFA9, NDUFAB1, NDUFAF3, NDUFB10, NDUFB11, NDUFB2, NDUFB3, NDUFB4, NDUFB6, NDUFB7, NDUFB8, NDUFB9, NDUFC2, NDUFS2, NDUFS3, NDUFS4, NDUFS5, NDUFV1, NDUFV2, NECTIN3, NEDD1, NEDD8, NEDD9, NEK7, NELFE, NENF, NET1, NEXN, NFE2L2, NFIC, NFIL3, NFKBIA, NFKBIB, NFKBIZ, NFU1, NIBAN1, NIFK, NIN, NIPA2, NIPBL, NIPSNAP3A, NME1, NME2, NOL4L, NOL7, NONO, NOP10, NOP53, NOP58, NOTCH2, NOVA1, NPC2, NPEPPS, NPM1, NPTN, NPY, NQO2, NR2F2, NRAS, NRBP1, NRG1, NRP2, NSA2, NSMCE1, NTAN1, NUB1, NUCKS1, NUCLEOLIN, NUDC, NUDT21, NUDT3, NUFIP2, NUP50, NUPR1, NUTF2, OAS2, OAZ1, OAZ2, OGA, OLA1, OLFML3, OPTN, OSBPL9, OSTC, OSTF1, OTUB1, OXA1L, P3H1, P3H4, P4HA1, P4HA2, P4HB, PABPN1, PAFAH1B1, PAIP1, PAIP2, PAK2, PALLD, PALM2AKAP2, PAPOLA, PAPSS1, PARK7, PARP8, PARVA, PAWR, PBDC1, PCBD1, PCBP1, PCBP2, PCDH17, PCGF5, PCM1, PCMT1, PCNP, PCOLCE, PCP4L1, PCSK1N, PCYT1A, PDAP1, PDCD10, PDCD5, PDCD6, PDE1A, PDHA1, PDIA3, PDIA4, PDIA6, PDK1, PDLIM1, PDLIM5, PDLIM7, PEA15, PEDS1, PEF1, PEG10, PELO, PFDN1, PFDN2, PFDN4, PFDN6, PFKL, PFN1, PFN2, PGAM1, PGAP2, PGD, PGK1, PGLS, PGP, PHB1, PHC2, PHF11, PHF20L1, PHF3, PHF5A, PHGDH, PHLDA2, PHLDB1, PHLDB2, PHTF2, PHYH, PI4K2B, PICALM, PIGC, PIM1, PITPNB, PJA2, PKDCC, PKIA, PKN2, PLA2G4A, PLAC9, PLAU, PLEC, PLEKHF1, PLEKHO1, PLK2, PLOD1, PLOD2, PLOD3, PLP2, PLPP1, PLS3, PLSCR1, PLSCR3, PLXDC2, PMAIP1, PMEPA1, PML, PMPCB, PNISR, PNN, PNO1, PNRC1, PNRC2, POLB, POLE4, POLR1D, POLR1F, POLR2D, POLR2E, POLR2F, POLR2G, POLR2I, POMP, PON2, POP7, POSTN, PPA1, PPHLN1, PPIB, PPIC, PPIG, PPOX, PPP1CA, PPP1CB, PPP1CC, PPP1R12A, PPP1R14B, PPP1R15A, PPP1R18, PPP1R21, PPP1R35, PPP2CA, PPP2CB, PPP2R1A, PPP2R3C, PPP2R5E, PPP3CA, PPP4C, PPP4R2, PPP4R3A, PPP4R3B, PRDX1, PRDX2, PRDX3, PRDX4, PRDX5, PRELP, PRKAR1A, PRKCSH, PRMT1, PROS1, PRP4K, PRPF40A, PRPF6, PRR13, PRRC2C, PRRX1, PRRX2, PRXL2A, PSAP, PSAT1, PSIP1, PSMA1, PSMA3, PSMA4, PSMA5, PSMA6, PSMA7, PSMB1, PSMB2, PSMB3, PSMB4, PSMB7, PSMB8, PSMC1, PSMC2, PSMC3, PSMC4, PSMC5, PSMC6, PSMD1, PSMD13, PSMD14, PSMD2, PSMD4, PSMD6, PSMD7, PSMD8, PSME1, PSME2, PSMG4, PSPH, PTBP1, PTBP3, PTGES, PTGES3, PTGIS, PTGR3, PTGS2, PTOV1, PTP4A1, PTP4A2, PTPA, PTPN11, PTPN12, PTPN13, PTPN18, PTTG1IP, PUF60, PUM1, PXK, PYCR1, PYGL, QARS1, QDPR, QKI, QRICH1, RAB10, RAB11A, RAB11B, RAB18, RAB1A, RAB1B, RAB31, RAB34, RAB40B, RAB5A, RAB5C, RAB6A, RAB7A, RABAC1, RABEP1, RAC1, RAC3, RACK1, RAD21, RAD23A, RAD23B, RAI14, RALA, RALBP1, RALY, RAMP1, RANBP1, RAP1A, RAP1B, RARA, RARRES1, RARRES2, RARS1, RASA1, RASA3, RASAL2, RB1CC1, RBBP7, RBFOX2, RBM14, RBM25, RBM39, RBM42, RBM5, RBM8A, RBMS1, RBMS2, RBMS3, RBMX, RBPJ, RBPMS, RBX1, RCAN2, RCN2, RDX, REEP3, REEP5, RELA, REM1, RER1, REX1BD, REXO2, RFESD, RFK, RFNG, RFXANK, RHBDF1, RHEB, RHOA, RHOB, RHOD, RIDA, RIOK3, RNASE4, RNF10, RNF11, RNF13, RNF146, RNF181, RNF19A, RNF7, RNFT1, RNH1, RNMT, RNPEP, RNPS1, ROBO1, ROCK1, ROCK2, ROMO1, RPA3, RPL10, RPL11, RPL15, RPL17-C18orf32, RPL18, RPL18A, RPL19, RPL21, RPL22, RPL22L1, RPL23, RPL24, RPL26, RPL26L1, RPL27, RPL27A, RPL28, RPL29, RPL3, RPL30, RPL31, RPL32, RPL34, RPL35, RPL36A-HNRNPH2, RPL36AL, RPL37, RPL37A, RPL38, RPL39, RPL4, RPL5, RPL6, RPL7, RPL7L1, RPL8, RPLP0, RPLP2, RPN1, RPS11, RPS12, RPS13, RPS15, RPS16, RPS17, RPS18, RPS2, RPS20, RPS21, RPS23, RPS25, RPS27A, RPS28, RPS3A, RPS4X, RPS5, RPS6, RPS8, RPS9, RPSA, RRAGC, RRAS, RRBP1, RSF1, RSL1D1, RSL24D1, RSRC2, RSU1, RTF1, RTF2, RTN4, RTRAF, RWDD1, RYK, S100A10, S100A11, S100A4, S100A6, SAP18, SAP30, SAR1A, SARS1, SASH1, SAT1, SC5D, SCAF11, SCAND1, SCARB2, SCD, SCP2, SDC2, SDCBP, SDF2, SDF4, SDHB, SDHC, SDHD, SEC11A, SEC13, SEC22B, SEC23A, SEC24D, SEC31A, SEC61A1, SEC61B, SEC61G, SEC62, SEC63, SELENOF, SELENOH, SELENOM, SELENOS, SELENOT, SELENOW, SEMA3C, SEPTIN11, SEPTIN2, SEPTIN7, SERBP1, SERF2, SERINC1, SERINC3, SERP1, SERPINB6, SERPINE1, SERPINE2, SERPINH1, SERTAD1, SESTD1, SETD2, SF3A3, SF3B1, SF3B2, SF3B6, SFPQ, SFRP1, SFRP2, SFRP4, SFT2D1, SGCE, SH3BGR, SH3BGRL3, SH3GLB1, SHISA4, SHISA5, SHMT2, SHOC2, SIX3, SKA2, SKIC8, SKIL, SKP1, SLC10A3, SLC16A3, SLC1A5, SLC25A1, SLC25A17, SLC25A3, SLC25A4, SLC25A5, SLC33A2, SLC38A2, SLC39A1, SLC39A7, SLC3A2, SLC40A1, SLC71A2, SLIRP, SLK, SLMAP, SMAD7, SMAD9, SMAP1, SMAP2, SMARCA4, SMARCA5, SMARCD3, SMARCE1, SMC1A, SMC2, SMC3, SMC6, SMCHD1, SMDT1, SMIM15, SMIM19, SMIM7, SMS, SMTN, SNF8, SNRNP25, SNRNP70, SNRPC, SNRPD1, SNRPD2, SNRPE, SNRPF, SNTB2, SNU13, SNW1, SNX14, SNX18, SNX2, SNX3, SNX6, SNX9, SOD1, SOD2, SON, SP110, SPAG8, SPAG9, SPARC, SPATS2L, SPCS1, SPCS2, SPCS3, SPON2, SPPL2A, SPTBN1, SQLE, SQSTM1, SRGAP1, SRI, SRP14, SRP19, SRP72, SRP9, SRPK1, SRPRA, SRRM1, SRRM2, SRSF10, SRSF11, SRSF3, SRSF4, SRSF6, SRSF7, SRXN1, SS18L2, SSB, SSPN, SSR1, SSR2, SSR3, SSR4, SSRP1, ST13, ST6GALNAC4, ST8SIA1, STAG2, STARD4, STAT1, STEAP1, STK17A, STK38L, STOM, STOML2, STPG4, STRAP, STRN3, STT3B, STUB1, STX11, STX12, STX8, SUCLG1, SUCLG2, SUGT1, SUMF1, SUMO1, SUMO2, SUPT4H1, SURF4, SVEP1, SWI5, SYAP1, SYF2, SYNCRIP, SYNPO2, SYPL1, SYS1, SZRD1, TAB2, TAF10, TAF1D, TAGLN, TALDO1, TARS1, TAX1BP1, TAX1BP3, TBC1D20, TBC1D9B, TBCA, TCEA1, TCEA2, TCEA3, TCF25, TCP1, TEAD1, TENT5A, TERF2IP, TFG, TFPI2, TGFB2, TGFBR2, TGIF1, TGIF2-RAB5IF, THBS1, THOC2, THOC7, THRAP3, THYN1, TIAL1, TIMM10, TIMM17B, TIMM8B, TIMP1, TIPARP, TJP1, TKT, TLE1, TLE5, TLK1, TLN1, TM2D1, TM9SF2, TM9SF3, TMA7, TMBIM6, TMCO1, TMED10, TMED3, TMED4, TMED5, TMED7, TMEM106B, TMEM106C, TMEM11, TMEM129, TMEM147, TMEM14A, TMEM160, TMEM165, TMEM200A, TMEM205, TMEM208, TMEM223, TMEM243, TMEM248, TMEM263, TMEM41B, TMEM45A, TMEM47, TMEM50A, TMEM50B, TMEM59, TMEM59L, TMEM60, TMEM70, TMEM98, TMEM9B, TMSB10, TMSB4X, TNC, TNFSF12, TNIP1, TNPO1, TNS1, TOB2, TOMM20, TOMM7, TOP1, TOP2B, TOPORS, TPD52L2, TPI1, TPM1, TPM3, TPM4, TPP1, TPR, TPRG1L, TPT1, TRA2B, TRAM1, TRAPPC3, TRAPPC4, TRAPPC5, TRIM22, TRIM25, TRIM28, TRIM8, TRIP11, TRIP12, TRIR, TRMT112, TSKU, TSLIG3A, TSPAN3, TSPAN31, TSPAN6, TSPO, TSR3, TTC3, TTLL7, TUBA1B, TUBB, TUBB2B, TUBB6, TUFM, TUSC3, TXNDC15, TXNDC17, TXNDC5, TXNDC9, TXNIP, TXNL1, TXNL4A, TXNRD1, U2SURP, UAP1, UBA1, UBAP2, UBAP2L, UBB, UBC, UBE2A, UBE2B, UBE2D2, UBE2D3, UBE2H, UBE2K, UBE2L6, UBE2M, UBE2NL, UBE2R2, UBE2S, UBE2V1, UBE3A, UBL5, UBQLN1, UBXN1, UBXN4, UBXN6, UCHL1, UCHL5, UCK2, UFC1, UGDH, UGP2, UNC50, UQCC3, UQCR10, UQCRC1, UQCRC2, UQCRFS1, UQCRQ, UROD, USO1, USP14, USP16, USP18, USP53, USP8, USP9X, UTRN, VAMP5, VAPA, VAPB, VASN, VASP, VAT1, VBP1, VCAN, VCL, VCP, VDAC1, VDAC2, VDAC3, VEGFC, VEZF1, VGLL3, VIM, VKORC1, VLDLR, VMP1, VPS25, VPS26A, VPS28, VPS29, VPS35, VPS36, VPS4B, VPS51, VSTM4, VTI1B, WAC, WAPL, WARS1, WASF2, WASHC3, WASL, WBP1L, WBP4, WDR1, WDR45, WDR83OS, WFDC1, WNT5B, WSB1, WTAP, WWTR1, XBP1, XPO4, XRN2, XTBD1, YAP1, YBX1, YBX3, YIF1A, YIPF2, YIPF3, YIPF4, YIPF5, YKT6, YPEL3, YTHDF2, YWHAB, YWHAH, YWHAQ, YWHAZ, YY1, ZBTB1, ZC2HC1A, ZC3H15, ZCCHC17, ZCCHC24, ZCRB1, ZDHHC20, ZEB2, ZER1, ZFAND5, ZFAND6, ZFP36, ZFP36L1, ZFPL1, ZFR, ZMAT3, ZMYND11, ZNF277, ZNF511, ZNFX1, ZNHIT1, ZNHIT6, ZRANB2, ZYX
